Source: Rummagene, which extracts columns of genes from supplementary tables. Genes are given as human symbols even where the study used another organism, and not in the table's order.

Genes (100): ABL2 ACVR1B ACVR2A ACVRL1 AKT1 AKT2 AURKB AXL BLK BMPR1A BMX CAMK1G CAMKK2 CDK2 CDK7 CDK8 CDK9 CLK1 CLK2 CLK3 CLK4 CSK CSNK1A1 CSNK1D CSNK1E DAPK1 DCLK3 EPHA2 EPHA3 EPHA8 EPHB2 FLT3 FLT4 FRK GRK2 GRK3 GRK4 GRK5 GRK6 GSK3A GSK3B HIPK2 HIPK3 IRAK1 KDR LIMK1 LIMK2 LMTK3 LTK MAP2K2 MAP2K3 MAP2K4 MAP2K6 MAP3K8 MAP4K1 MAPK1 MAPK10 MAPK12 MAPK3 MAPK8 MAPK9 MAPKAPK2 MARK3 MARK4 MATK MYLK2 NEK1 NEK2 NEK3 NEK4 NUAK2 PASK PBK PLK1 PLK3 PRKCH PRKCI PRKD2 PRKX SGK3 SIK2 SLK SRMS SRPK1 STK33 SYK TAOK3 TEC TESK2 TGFBR1 TGFBR2 TIE1 TSSK2 TSSK3 TTK TXK WEE1 WNK1 WNK3 ZAP70
Column: 41598_2023_37456_MOESM1_ESM.docx-0-Name
Caption: and Table 1. Table 1 provides a summary of all the datasets used, Fig. **S1**  Supplementary Information 1

Genes (100): AAK1 AKT3 AURKC BRSK1 BRSK2 CAMK1D CAMK4 CAMKK1 CDC42BPA CDC42BPB CDC42BPG CDK19 CDKL2 CDKL3 CDKL4 CILK1 CSNK1A1L CSNK1G3 CSNK2A3 DCLK2 DDR2 DSTYK DYRK1B DYRK2 EIF2AK1 EIF2AK3 EPHA6 ERN2 GRK7 HASPIN HIPK1 HIPK4 IRAK3 KSR1 KSR2 LRRK2 MAP3K11 MAP3K14 MAP3K19 MAP3K21 MAP3K3 MAP3K5 MAP4K3 MAP4K5 MAPK14 MAPK15 MAPKAPK3 MAPKAPK5 MARK1 MARK2 MINK1 MKNK1 MKNK2 MOK MYLK3 MYLK4 MYO3A MYO3B NEK11 NEK5 NEK7 NEK8 NEK9 NIM1K NLK NTRK2 PAK5 PEAK1 PHKG1 PIK3R4 PIM2 PIM3 PKMYT1 PKN3 PNCK RIPK3 RPS6KB2 SBK1 STK17A STK24 STK26 STK31 STK32A STK32C STK35 STK39 TAOK1 TBK1 TLK2 TNNI3K TRIB2 TSSK1B TSSK4 TSSK6 TTBK1 TTBK2 ULK2 ULK3 VRK1 VRK2
Column: 41598_2023_37456_MOESM1_ESM.docx-0-Name_1
Caption: and Table 1. Table 1 provides a summary of all the datasets used, Fig. **S1**  Supplementary Information 1

Genes (100): ACVR1 ACVR2B BMP2K BMPR2 BTK CAMK1 CAMK2A CAMK2B CAMK2D CAMK2G CDK12 CDK13 CDK16 CDK18 CDK3 CDK5 CDK6 CDKL1 CSNK1G1 CSNK1G2 CSNK2A1 DAPK2 DDR1 DMPK DYRK1A DYRK4 EPHA4 EPHA5 EPHA7 EPHB1 EPHB3 EPHB4 ERBB4 GRK1 IKBKE ILK IRAK4 ITK LATS2 MAP2K1 MAP2K5 MAP3K1 MAP3K10 MAP3K12 MAP3K2 MAP3K20 MAP3K4 MAP3K9 MAP4K2 MAPK11 MAPK7 MELK MERTK MST1R MYLK NEK6 NTRK3 PAK1 PAK2 PAK6 PKN1 PKN2 PLK2 PRKAA1 PRKAA2 PRKCD PRKCE PRKCQ PRKCZ PRKD1 PRKG1 PRKG2 PRP4K PTK2 PTK2B PTK6 RIPK1 RIPK4 ROCK1 SIK1 SIK3 SNRK SRPK2 SRPK3 STK11 STK3 STK32B STK36 STK38 STK38L STK4 TAOK2 TEK TESK1 TLK1 TNIK TNK1 TNK2 TYRO3 WNK2
Column: 41598_2023_37456_MOESM1_ESM.docx-0-Name_2
Caption: and Table 1. Table 1 provides a summary of all the datasets used, Fig. **S1**  Supplementary Information 1

Genes (91): ABL1 ALK ARAF AURKA BMPR1B BRAF BUB1 CDC7 CDK1 CDK11B CDK14 CDK4 CHEK1 CHEK2 CHUK CIT CSF1R CSNK2A2 DAPK3 DCLK1 DYRK3 EGFR EIF2AK2 EPHA1 EPHB6 ERBB2 ERBB3 ERN1 FER FES FGFR1 FGFR2 FGFR3 FGFR4 FGR FLT1 FYN GAK HCK IGF1R IKBKB INSR INSRR KIT LATS1 LCK LYN MAK MAP2K7 MAP3K6 MAP3K7 MAP4K4 MAPK13 MAST3 MET MUSK NPR1 NTRK1 NUAK1 OXSR1 PAK3 PAK4 PDGFRA PDGFRB PDPK1 PHKG2 PIM1 PLK4 PRKACA PRKACB PRKACG PRKCA PRKCB PRKCG PRKD3 RAF1 RET RIPK2 ROCK2 ROS1 RPS6KB1 SGK1 SGK2 SRC STK10 STK16 STK17B STK25 ULK1 WEE2 YES1
Column: 41598_2023_37456_MOESM1_ESM.docx-0-Name_3
Caption: and Table 1. Table 1 provides a summary of all the datasets used, Fig. **S1**  Supplementary Information 1

Paper: PMC10290719
